Paper: PMC8605517
Source: Rummagene, which extracts columns of genes from supplementary tables. Genes are given as human symbols even where the study used another organism, and not in the table's order.

Column: 12935_2021_Article_2278.nxml--Parental_gene
Caption: tissues on two selected GEO datasets. There were 410 DECs in GSE101684, of which 2**3**  Fifteen candidate DECs associated with progression of NSCLC and their informationEXOC6BFOXP1RBMS2LIFRSOX13KEAP1LDB2CRIM1ACACASCN8ARANPACS1
Genes (12): ACACA CRIM1 EXOC6B FOXP1 KEAP1 LDB2 LIFR PACS1 RAN RBMS2 SCN8A SOX13
